Gene lists read by software from the paper's tables and supplementary files (Rummagene). Names were converted to human gene symbols, whatever the organism studied; row order is not kept.

Genes (868): NDUFA5 MTO1 ALDH1B1 PLGRKT IDH3B NME4 TACO1 NDUFB10 TSFM TAMM41 SMIM8 GLRX2 BCL2L13 MT-CO3 CLPX GPAM COQ8A NDUFB9 MRPL49 MPC1 NUDT9 DUT FASTKD5 MT-CO2 CPOX BCKDK TST SIRT3 NDUFA3 MTHFS SDHAF2 GADD45GIP1 MRPL47 TRNT1 NFU1 VDAC3 LAP3 GSTK1 COX15 ISCA1 PXMP2 DARS2 QTRT1 NME6 NUBPL ATP23 UQCC1 NDUFA12 RIDA ELAC2 MTERF1 ACADL PMPCB NDUFS6 MRPS23 DHRS7B PYURF CROT CPT2 TRIT1 UQCC3 BLOC1S1 DNAJC11 PRDX2 ACAA1 NUDT8 MECR LETMD1 LIPT2 OCIAD2 STOM NME3 MT-ATP6 GTPBP3 ATAD3A PUS1 SLC25A11 MRPL2 PDHA1 TIMM10 CHCHD5 DLD MRPS14 ALDH5A1 PTRH2 ACOT13 OPA1 COX19 MTX3 TFB2M LACTB2 SUCLG2 FAHD1 MRPL13 SLC25A3 DNAJA3 LACTB MRPL9 HINT3 ACSM3 GFM2 GTPBP10 NDUFB8 BOLA1 CMC4 MT-ND3 BCL2 SPG7 MIGA1 ACSF2 AGPAT5 MUL1 MRPL39 COX6C ETFB BAX RPUSD3 DHTKD1 MTFR2 SLC25A40 SAMM50 TIMM21 SLC25A13 SLIRP NUDT5 ACOT9 NUDT19 SLC25A14 COX5B ATP5MJ PAM16 MGME1 NT5DC3 SQOR MRPL42 SOD1 PDK1 BAK1 MTRF1 TIMM22 MRPS16 FUNDC2 PPTC7 YBEY METTL15 ARG2 ATP5IF1 ATPAF1 DAP3 CLPB MRPL20 ALKBH7 COA1 MGST3 CHCHD3 KARS1 MRPL58 VARS2 PDP2 GATB HIBADH COX4I1 PHB1 MRPS24 MIEF1 RMDN3 TARS2 GLOD4 COQ8B SELENOO MRPL48 SDHAF1 HSD17B4 KGD4 LIG3 HEMK1 SFXN1 PRDX6 DNAJC30 OXLD1 PRDX3 ARMC10 SFXN2 MARS2 GCAT COX20 LYRM7 ACSF3 PRORP SCO2 NDUFAF5 MRPL54 ROMO1 RTN4IP1 THEM4 ACADSB MTIF2 BID MRPL24 CYB5R3 TOMM40 GFER TTC19 PMPCA MRPS9 MRPL43 PCCB ALDH7A1 YME1L1 UQCC2 GOT2 MRPL21 TIMCC C1QBP TK2 MALSU1 AK4 OXNAD1 MAVS SLC25A19 MTG1 TIMM44 SLC25A5 TRMU MRPL23 OPA3 FAHD2A ABHD10 PNPO RAB24 TOMM34 UQCRB PYCR2 SLC25A30 DMAC2 PTCD3 NDUFV2 METAP1D CPS1 FHIT DCXR ARL2 COASY MRPL55 FKBP10 ETFA RCC1L SLC25A4 UQCRC1 ACAD11 NSUN4 MRS2 TIMM17B MFN2 AURKAIP1 AK2 CLYBL COQ4 CCDC51 DUS2 MRPL22 COA3 GPX4 QDPR MTFP1 DNM1L ALDH18A1 PDSS1 VDAC1 LIPT1 MRPL51 UNG UQCR11 GLUD1 FPGS MPST ECI2 DHX30 MTERF4 HINT1 MRPS7 LYPLA1 TSPO SLC25A32 TOP3A TOMM40L TRAP1 LIAS MRPL41 MTRFR IDH2 ATP5F1D PDK3 NIF3L1 SURF1 SDHB ACSS1 HSD17B10 METTL8 SCO1 GLS2 MRPS2 MT-ND6 SPR NDUFAB1 HMGCL LDHB MRPS17 COX6A1 CCDC127 NGRN PDHB PC ARMCX3 HSDL1 FH NDUFB7 ATP5PF RPUSD4 MRPL33 TEFM PDHX PDK2 SLC25A6 DMAC1 NDUFA8 MRPL30 TIMM13 ACADM SUOX HINT2 DCAKD TRMT1 AIFM1 COA7 TUFM D2HGDH MRPL14 COMT IDH3A MOCS1 DBT MRPS35 FOXRED1 COA6 MTCH1 ACLY SUPV3L1 PNPLA8 CCDC90B GRHPR ALDH6A1 CAT TRMT61B PARK7 TRUB2 PPOX DMAC2L NDUFC2 NDUFS3 MT-CYB ACOT2 DHRS4 MRPL46 MRPS34 MT-ND4 RSAD1 MTCH2 RDH14 CMC2 NDUFAF4 ABCB10 MAOA BOLA3 NSUN2 UQCRC2 CLPP MRPL38 GATC MAIP1 HADHA MRPS22 NDUFAF2 SSBP1 ATP5MF AGK TOMM6 CMC1 SLC25A20 MRPL12 MRPS12 GARS1 COQ9 PNKD ACAT1 ATP5PO IDI1 MFF PDE12 CHCHD1 PTCD2 RBFA OXCT1 ATP5PB NAXD POLDIP2 FIS1 SPRYD4 MRPS28 TIMM9 PITRM1 MRPL3 MT-CO1 COX7C NT5DC2 MTX1 ANGEL2 TIMM29 FARS2 CHDH ACSL1 AKAP1 MRPL50 RHOT2 UQCRQ SLC25A24 PYCR1 MRPL19 ATP5F1A NDUFS2 NDUFAF6 MT-ATP8 HDHD5 PRDX5 CHCHD6 ABCB8 MCUB ISCU YRDC ABHD11 MTARC1 CARS2 DLST MRPL32 MRPL53 PPIF DTYMK NDUFS1 MRPL52 VWA8 MIX23 MCUR1 NDUFS4 DNLZ COX11 NDUFB6 OXSM GCDH ECI1 SND1 CS FDX1 ABAT COQ3 TOMM5 OAT SDR39U1 SLC25A26 HIGD1A NDUFS8 RHOT1 ISCA2 THNSL1 MFN1 ACOT7 SDHD SLC25A21 MCCC1 ECH1 PRXL2A SIRT5 PRDX4 PIGBOS1 NARS2 POLRMT COXFA4 HTD2 TOMM22 SLC25A22 PRKACA FECH ALKBH1 PEX11B BPHL GRPEL2 SHMT2 MRPS5 RMDN1 MIEF2 TIMM10B MTARC2 MRPS18B MT-ND5 MMAA TIMM17A RARS2 TMEM126B IDH3G MTIF3 MACROD1 PARL TMEM70 MPV17 GPD2 ACAA2 MRM2 COX17 RDH13 TMEM205 CYCS NDUFC1 COQ7 MRRF SOD2 MCL1 SUCLG1 COMTD1 GFM1 YARS2 MICU1 CRYZ MYO19 NLRX1 SDSL SLC30A9 ATP5ME HCCS PDF MRPL27 MCCC2 SLC25A15 MTHFD2 MSRB2 TFAM NDUFA7 ATP5F1B SCP2 MPC2 PUSL1 HTRA2 MCAT BCAT2 NIPSNAP1 SARS2 COXFA4L3 UQCR10 STOML2 OXA1L ECHDC1 HSD17B8 SFXN3 L2HGDH GOLPH3 CISD1 UQCRH CHCHD4 NDUFB1 NOA1 NDUFAF7 CYC1 MRPL40 SDHC SLC25A12 COX7A2L PCCA FASTKD2 GRSF1 HADHB TXN2 MDH2 GSR GPT2 REXO2 FAM162A HIGD2A LONP1 TMEM126A TIMM8A UQCC4 MIMS2 MRPL10 AKR7A2 NDUFAF3 ALDH3A2 ACADVL DGLUCY PTGR3 TMLHE TXNRD2 LYRM4 PCK2 CHCHD2 TRIAP1 RFK MRPL11 MARCHF5 TRMT5 ECSIT IVD TDRKH SUCLA2 MTERF3 MRPL16 NADK2 HSCB TFB1M MRPS33 MRPS30 DECR1 COX6B1 ALAS1 NDUFA6 ETHE1 HSPA9 CBR4 MIPEP MRPS27 NNT MRPS10 FXN PDPR BCKDHA SMDT1 HADH MIMS1 ACP6 CHCHD10 NDUFA13 CYB5B GPX1 PLPBP TOMM7 NDUFA11 SLC25A1 FDXR FLAD1 NDUFA1 COX7A2 NIPSNAP3A HAGH ETFDH TXNRD1 AFG1L MTFR1 ATAD1 MRPS6 NDUFB2 TRMT10C MRPL18 NDUFA2 ACAD9 HSPE1 MRPS21 MICOS10 APOOL ACADS IBA57 MCEE HDHD3 FDPS SFXN4 XPNPEP3 MCU KYAT3 RPIA PNPT1 ENDOG IARS2 ACACA TOMM70 HSPD1 NDUFV3 CDK5RAP1 QRSL1 LRPPRC NDUFB4 NDUFA10 DHODH WARS2 PDP1 VDAC2 TIMMDC1 ECHS1 THG1L ATPAF2 GRPEL1 ATP5PD MRPS18C METTL17 PTGES2 MTERF2 MTRF1L MRPS25 OSBPL1A GLDC MT-ND2 MRPL44 NIPSNAP2 GLRX5 HARS2 ATAD3B MICU2 MLYCD NDUFB11 MRPL4 MRPS26 IMMT PHB2 NLN NDUFV1 AK3 NSUN3 MTPAP MRPL1 MRM1 AARS2 GUF1 TWNK EXD2 POLG2 NDUFS5 PISD TMEM14C DHRS1 SLC25A38 DDX28 C8orf82 MRPL34 HSDL2 MRPL37 NIT2 PAICS BCL2L1 C6orf136 SNAP29 MTHFD1L NAXE OGDH LETM1 HIBCH FASN AUH MRPS31 TOMM20 SDHAF3 DLAT ISOC2 USP30 SDHA COX5A APEX1 PGAM5 FDX2 NDUFA9 ABCB6 GSTZ1 STX17 FASTKD1 SPTLC2 FTH1 ATP5MC1 MTRES1 EHHADH ATP5MK PTPMT1 ME2 COQ5 PDSS2 PPA2 MRPS11 GUK1 GDAP1 LYRM2 BCKDHB DNAJC19 ACO2 MMUT POLG ATP5MG TIMM50 PREPL FUNDC1 PARS2 TIMM8B OSGEPL1 COQ6 PGS1 SYNJ2BP APOO MTX2 MRPS18A COX16 AFG3L2 NDUFAF8 MGARP SLC25A51 UQCRFS1 IDE COA4 NFS1 FASTKD4 ALDH9A1 ERAL1 NDUFS7 MRM3 ATP5F1C TIMM23 SLC25A46 MTFR1L NDUFAF1 SLC25A33 NDUFB5 ABCB7 AASS ARF5 HTATIP2 DIABLO MRPL57 MTFMT BCL2L11 OCIAD1 MRPL17 MMAB SLC25A10 PTRH1 MISO1 MRPL15 ALDH4A1 PTCD1 TMEM11 MRPL28 GLS TMEM65 ABCD3 LYPLAL1 TSTD1 EARS2 FASTKD3 PET100 HEBP1 ALDH1L2 ANTKMT NDUFB3 EFHD1 EXOG MRPS15 LARS2 MICOS13 GTPBP6 FKBP8 BCS1L ACAD10 RMND1 ALDH2 MT-ND1 GHITM PLSCR3 GCSH
Column: jci-132-157504-s086.xlsx-1-_Mito_Only_HEK293-Gene_Symbol
Caption: Supplemental data set 2

Paper: PMC9282932
